Gene lists read by software from the paper's tables and supplementary files (Rummagene). Names were converted to human gene symbols, whatever the organism studied; row order is not kept.

Genes (399): SYT17 FTO TCN2 LAIR1 HOXC10 SLC66A2 GTF2IRD2B LYPLA1 PNPT1 RNLS BEND5 MED26 CES4A IFNAR2 GTF2IRD2 IGFBP5 PRRG1 RPL38 SDHD LEPROT INHA TMEM167A RIMKLA TMEM233 VEGFB EWSR1 RAB11B SUCLG2 EIF3C ADSS1 ZBTB41 PBX4 CFI CLYBL ALG14 HMGB1 TBC1D17 TTLL4 GPM6A ARHGEF37 UPK3BL1 PTPRG LIG3 NEK11 PRCC SIRPB1 GPI OAF DHTKD1 PRPF8 TPT1 TMEM107 RCN1 CCDC125 FARSA PPTC7 ZNF605 NPL SLC51A RPS6KC1 TEX30 PES1 SYNJ2BP-COX16 MYH9 NSL1 FKBP15 PRR5 CCDC57 TXLNG RPL27 PBXIP1 DDC ST3GAL6 HOXB9 TTLL2 PPIL3 SLC4A7 STK3 SMN2 GNAQ TNFAIP8 GYPE CHMP6 PFKFB4 TEDC2 OXCT1 PABIR3 DIAPH2 PCDHA3 LANCL3 RACK1 OSBPL11 ZNF875 RPL30 CNTNAP3B CYP26C1 GFOD2 NFS1 EMC3 PSMG2 SERPINE1 TADA2B TNFSF13 CARS2 ABR LARP1 AEN ARSD DDX5 TRIM6-TRIM34 DDX46 DCLK1 RNF149 WAS PHRF1 PNRC1 SDHB KLC4 SNAPC1 CLNS1A AIG1 PLVAP PTGR1 INPP5B GUCY1A1 MLLT3 PFDN1 SIRT7 ARF3 RAB5A ANKHD1 SLC2A11 THADA MVP HSPA4L SLC25A16 ANAPC7 INTS6L TNIP1 UBAC1 B2M SPTAN1 COL4A1 PHF6 DMKN RNF10 CBX3 SGMS1 PLAUR ADCY3 HLA-DRB4 ERF ZNF638 PIAS2 RRAGB RBMS2 FRMD4B PARL GGT5 RSKR H2AZ2 ZNF484 TEX264 ABCD3 DARS1 LYSMD3 ANKHD1-EIF4EBP3 DNAAF2 NELFCD FKBP14 EXPH5 CD68 RAB3IP NFATC3 RPS19 EP400 GBP7 UTP18 EFCAB13 TRAP1 EEF1G BTN3A3 POU5F1 TXNDC11 ARIH2 RB1 COMMD7 CDKL3 ATAD3C PGK1 HLA-DRB5 SF3B1 HLA-G EFNA1 FAM117A MIB1 ASTN1 APOL4 EIF3CL GPRC5C ANK3 KLF9 MBD1 PAFAH1B1 WDR45 PSMA4 CTNND1 PTPMT1 UTP6 RPL13 POLD3 CUL5 FOXRED2 HLA-DRB3 HLA-DQA2 ANGPTL4 CLTC CCDC154 PPP1R16A BET1L PARM1 TUBA1B SYT8 ELL2 PTGFRN FAT2 PTPRB ENTPD5 IFNGR2 ANAPC1 RILP MYL10 GLS CNKSR3 DPP6 SPATA33 TMEM263 CCDC146 EFCAB7 SAV1 WARS2 HLA-DQA1 RRP36 BIVM-ERCC5 FBXO17 SCN9A CANX MOB1B F8 PCDHGB7 RPL12 GNS TMEM91 CD63 HAVCR1 PARD6B YLPM1 GMFG SLC39A5 TMEM236 QTGAL EFTUD2 CPEB1 HSP90AA1 NEK9 SNX24 C12orf43 TIE1 OPTN PSENEN CALM3 ARHGEF17 GBP3 ARID3C VWF IRAK1BP1 POGLUT2 AGMO KDM4B SLC28A1 TANGO2 MOK TNRC18 BOD1L1 CLU FAM177A1 RAB28 CFAP300 TFE3 EIF4G2 DRC3 TMPRSS7 LMBRD1 HIGD1A NEGR1 CAPN12 COL4A2 CES2 XRCC1 PLSCR1 C3 ANKRD2 HLA-B DDX60 PRKCSH PPIP5K1 HOMER3 HBS1L AK7 HAUS4 PCDHGB5 HLA-E UGCG CMTM8 AVPR1B ZFAND2A PCDHAC2 EAF2 TKFC CD300C UMAD1 FXYD2 HLA-DQB1 AFF1 ACOT4 ENPP3 ZNF736 MLEC LY75-CD302 BACE2 SMN1 ABCB5 FN1 LTAP1 LRRC37B XBP1 ZNF415 PIK3R6 LARS2 TTC27 SLC38A11 PCM1 MGAM SOBP D2HGDH ZNF268 HSPE1 CPSF3 AGBL4 GDPD3 MPST FCRL1 ZNF586 EIF3K HNMT LDHA TINAG EEF2 LIME1 IST1 TUBB EEF1A1 RPS3A ARHGDIB CNPY2 USHBP1 FGF11 ANGEL2 KANK1 ZNF500 DCUN1D2 CNN2 TMSB4X MCM8 DYM NONO ABCA12 CNRIP1 HADHA FXYD6-FXYD2 QTRT1 AGBL3 RTCB TBC1D8 CAPN5 PPA2 KRT18 RSF1 SH2D3C ZCCHC17 IQCC ZNF880 FTSJ3 HLA-DRB1 AIFM1 VPS72 MCCC1 UGT1A8 SEC61A2
Column: 41467_2023_44159_MOESM4_ESM.xlsx-Supplementary_Data_4-Unnamed_3
Caption: conducted transcriptomic sequencing (RNA sequencing; RNA-seq) of 287 Japanese RCC cases, including 258 ccRCC, **1**  Supplementary Data 1–25

Genes (432): PPP2CA CYP4V2 GLE1 ENTPD4 PCDHGC3 NBEAL1 EWSR1 GATD1 TBX15 WDR81 APOL1 UNC119B AGBL4 MAP6D1 CYP27A1 SLC35E4 MIF PPIA ODF2L SCRN1 ATAD3A BEND5 SWT1 CNOT8 FAM3B IFNLR1 PCDHA5 EXPH5 TNFSF14 ANKHD1-EIF4EBP3 PLA2G12A SOHLH2 ACAT1 RASA4B TRIM6 SORCS2 MGAM2 ZNF611 SS18 PCDHGB4 ZFP36L2 POU2AF1 AP4S1 SPDYE4 ENO1 CERK PLIN2 A2M RBSN SLC25A3 OXR1 CYP26A1 ETHE1 SMG1 FGD4 MGLL C3orf52 VGLL3 RPL7A UGT1A10 RNF169 DCTN3 PCDHGA8 LIN37 SCN2A SPARC HSD17B4 ISG20 BTN3A1 COL4A2 ANKHD1 PCDHGB2 PCDHA9 USP4 SPAST SCARF1 TOR2A PGM1 ZNF280C P3H4 ZNF264 ZNF652 PCDHA7 ADPRHL1 DHX33 THSD7B RPL41 NCOR2 PCDHGC5 HLA-DRB4 MOB4 SYCE2 ZNF592 IRF1 TAF8 TAF15 MRC1 HLA-A PCDHGA12 KRIT1 LARP4B NOVA2 FAM107A MEF2C ITGAX PRMT5 BAIAP2 CHFR CYP20A1 UGT1A7 PLA2G15 INIP CD101 RGPD2 PCDHA1 PCDHGA2 DCDC2B FXN BCLAF1 RIOK3 EEF1A1 FCRL2 NUMB UGT1A5 GNAS HLA-DRB3 BCL2L2-PABPN1 GNL3L ALDH8A1 PLA2G7 TCAF2 SERINC3 SFXN3 HAVCR2 XK PCDHGB3 KLRD1 CD300A HPRT1 STK11IP FOXRED2 TMBIM6 WNT7B RPS17 SAR1B RPS20 BATF3 RNF10 FN1 PCDHGA1 TEX30 MTMR9 RBM39 SYNPO SYNJ2BP RETREG2 LRTOMT BMP3 CHRNA5 UGT1A9 GOSR1 BCAS4 HLA-DRB5 MAML1 PCDHGA5 POLG2 ACTN4 HOXC8 SERINC2 ABCC9 VAMP2 GPANK1 LY75 IFNGR1 TNFSF12-TNFSF13 PCDHGB7 IFI35 FKBP11 B3GAT2 SLC35B1 GREB1 STRIP2 ANKRD62 TCEA1 TIMM50 ACTR3B EIF4EBP2 ST8SIA5 CADM4 PDCD2L GLG1 GYPE RNF214 TNNI2 NAV1 TBXA2R PI4KB DENND6A HLA-DRB1 TRAF3IP3 CLIC2 BCKDHA FCAR NOL9 FBXO44 C6orf89 YWHAE PLEKHA2 KIF18B CHRNB1 AFG2A DSCAML1 MAPK8IP3 IGFBP5 ANO2 IL17RA DCUN1D1 CLPB MARVELD3 MYEF2 PCDHA6 PRKAB1 DCK TMOD4 HPS3 TIMD4 DNA2 PCDHA13 CNN1 CCDC169-SOHLH2 F3 HSCB RASA4 RPL14 IKZF3 DBNDD1 PCDHGA11 PRCC CD109 HLA-G PCDHA11 FAM161B DHTKD1 LRTM3 ZNF205 SPP1 SLC2A4RG MPDU1 ZNF713 BTBD2 ENTPD1 PROX2 UGT1A3 CACNA2D3 PCDHGA6 PRR5-ARHGAP8 ENKD1 ZFP64 PCDHGA3 HOXC6 DHX9 PPP1CC GTF2IRD1 NDUFS3 HLA-B SLC35F1 GYPA DDX52 PLSCR2 SEC61A2 TRIM58 PPP3R1 KPNB1 CFL1 CATSPER2 LEPR VMP1 GNA14 MYLK KYAT3 CES3 GUCY1B1 GPT PABPN1 CRK BIVM SLC15A2 JADE1 CD74 PCDHA12 SLC35E1 BRAP ZC3H7A PCDHAC1 BCO2 MXRA7 TSPAN14 LRPAP1 CMTM7 SP100 PLEKHG6 RHD PDE6A COPRS UGT1A4 RABGAP1L HLA-C CCNF SLC43A3 FBXO45 ASAP2 PCDHGA10 PDE8A CNN3 PGAP1 MAP3K20 CAMSAP1 HRH4 ITM2B PCDHGA4 GPN3 PCDHA2 RRP15 GSK3A ITGA8 EIF4B SIVA1 CCDC198 CDK10 GTF2H1 NFIB TP53I11 ZNF793 PCDHA8 ALDOA SFXN1 POGLUT3 MYH9 RPL15 STK10 MICOS10 NR2F6 MIMS1 UGT1A6 DARS1 ZNF669 KRTDAP XPR1 FLNA PDCL CAST CXCL6 DRD4 TTYH2 PCDHGC4 MAOB PTGIS DPYSL5 ADGRV1 SHISA5 PTGR2 HLA-DQA1 SAMD8 CD79A SIRPD PMVK COPE CNBP PCDHGB5 PARL PTRHD1 HOXC4 PCDHA10 UGT1A1 TUBA1C TBCK GRIA1 HOXC5 PCDHGB6 PCYT2 PCDHGA9 HNRNPU PADI2 FKBP14 ZNF10 SARS2 SLC2A4 MOB3A PCDHGA7 YAP1 LANCL3 USP18 BBS5 SUCLG2 BAK1 PCDHA4 LRFN1 MEF2D SF3A3 PRAF2 ZNF587B GAL3ST1 LAIR2 HOXB7 PM20D2 FAM219A CFAP53 COL4A1 ANXA6 TNFRSF1B LIMD1 EML1 PCDHA3 LIX1L SLC43A2 SRD5A3 HLA-DQA2 MCAM ITGB8 KIN CAMK4 RPL7 REL AVPR1A POU2F3 ERP27 PCDHGB1 PDE12 RNF7 TFE3 PPHLN1 GBP4
Column: 41467_2023_44159_MOESM4_ESM.xlsx-Supplementary_Data_4-Unnamed_8
Caption: conducted transcriptomic sequencing (RNA sequencing; RNA-seq) of 287 Japanese RCC cases, including 258 ccRCC, **1**  Supplementary Data 1–25

Genes (1262): MARCOL ARMC1 TTC14 SLC22A4 FSTL4 SCAF11 ATP6V1H LRRC24 UBA1 POLR2H FEM1C MEIKIN GPR160 ATP13A3 DOCK2 PCDHGB7 NSMAF P3H2 SI CHRAC1 TIGD5 KCNIP1 C1QTNF2 LTC4S PDP1 JPH1 ADGRB1 CYP7B1 PCDHAC2 FBXL17 DRD1 PPP2CA GRIA1 EPPK1 DCAF13 MATN2 PENK TRIM55 IL12B EBAG9 WDR13 PARL MXD3 ANO6 IL3 ZC3H3 GAGE12C KCNMB3 SKIL PDE7A RGN MRPL47 UBE2D2 TRAPPC9 ADAMTS20 ATP10B SMARCA5 HRH2 TMEM74 UBR5 UBLCP1 KIF3A RBM27 ABCF3 GFUS DIAPH1 RBIS RRS1 TFRC RAPGEF6 GRXCR2 GRK6 STK3 SACK1A HS2ST1 REEP2 RNF130 LYNX1 WASHC5 HARS1 UNC5A MYNN SLA FBXO43 PPP1R2 HDAC7 EIF4G1 PRKCI MMP16 RPL22L1 ZNF696 TCOF1 LEAP2 HSPA4 RUNX1T1 SLC35A2 RUFY1 RDH10 FAM114A2 KDM3B PCDHAC1 PSCA LRP12 TRPC7 TMCO6 SLC38A1 MTDH RHPN1 GPT ANKHD1-EIF4EBP3 C5orf15 NUDCD1 FABP6 PEX5L PCDHGB3 OR8S1 PIM2 IGIP SPMIP11 HTR4 GAGE12E CPNE3 PSMD2 STING1 POP1 ADRA1B HDAC3 TGS1 OR4F16 TIMM17B PCDHA1 STK10 ZFP62 BRD8 PRR7 FBN2 OTUD5 NEUROG1 SGCD DNAJB11 TMEM67 NLGN1 C5orf24 FKBP11 LYLDT1 CDH17 SEC62 OSTN FETUB PIGZ ECSCR ELK1 EEF1AKMT4-ECE2 ALG3 RP1 PFKM B4GALT7 SST EFCAB9 FAT2 PPP1R42 TSPYL1 SMIM33 ERAS POLR2K ELOC PCDHB8 RFX6 EFR3A LYPLA1 ASPH RNF168 ADAMTS19 DCP2 C8orf82 TRPS1 CFP MCMDC2 ZNF16 GAGE5 C3orf70 BTNL3 GP5 DMXL1 SOWAHA SSX3 NUDCD2 AARD ATP6V0E1 TCF24 CYP11B1 SH3GLB1 TSLP ECE2 EFNA5 EIF3E LSG1 BCHE PCDHGB5 PARP10 GSDMD LOX KANSL2 MCC ZFAT UBE2V2 SNCAIP WDR45 FAM193B DECR1 CLK4 ST18 UQCRQ ARC RALYL FBXW11 CCDC192 MACROH2A1 SLU7 MAFA GPRC6A HAND1 GATA1 IQANK1 CA2 MTBP KCNMB2 SULF1 GFRA3 PCDHA13 C8orf33 RECQL4 SPOCK1 IL1RAP TP53INP1 SLC6A7 MCF2L2 CNBD1 GMCL2 TRIB1 PAGE1 FBLL1 ADCY6 PEX2 WDR97 ZNF608 CFAP418 SPIDR DDX41 SLC38A4 CCN4 SLC52A2 SRFBP1 NDUFB5 VPS8 ECT2 SELENOF MAP3K13 DCUN1D1 ZNF354B GAGE2C FCHSD1 AP3S1 NIPAL4 DERL1 TSPAN17 ZNF41 TRIM7 RGS22 GPAA1 MRPL22 EGR1 GDF9 TBL1XR1 RGS20 CYRIB XTBD1 PCDHGA6 DNAJC19 PCDH1 TMEM232 COL10A1 KCNK9 NHP2 CXXC5 C5orf46 NDUFB11 GEMIN5 MAF1 IL9 CHCHD7 PCDHA7 INTS8 PCDHA11 PROP1 RTP1 SHARPIN PCDHGA10 ZNF517 SIL1 PKHD1L1 ISOC1 RIDA PHC3 SLIT3 TCERG1 MYBL1 WWC1 SSX4B DYNLT2B EEF1AKMT4 PCDHGB6 AGO2 PYDC2 COL2A1 RPAP3 LPP HTR3D CLCA1 ARHGEF37 CTNNA1 NT5DC1 FAXDC2 MCCC1 PCDHB2 ZHX1 USP27X EYA1 SLC7A14 KCNMB1 SDCBP PTTG1 LRRIQ4 FAM110B PCDHB1 ZNF182 TRIQK COX6C SAR1B UXT SOX2 PLEKHF2 MRPS28 OC90 GARIN3 UBTD2 CLINT1 SOX17 CYC1 E2F5 TMEM64 PIK3CA PUF60 SAMD12 CA13 ANXA6 SLC36A3 GAGE2A SAMD7 HTR3E TBC1D9B JADE3 CACNA1F EXT1 ENDOU FNIP1 SNX2 PCDHGA4 RGS14 KLHL24 CD14 CNOT8 FABP9 LARS1 TSPYL4 GHSR ZNF474 CPSF1 HTR3C ITK FAF2 LYN RMND5B TMEM41A OR4F29 HMHB1 ABLIM3 ZNF354C RPL8 YTHDF3 RUBCN RPL26L1 FAM43A BCL6 MAPK9 PCDHB6 SEMA6A TNFAIP8 TP63 ATP6V0D2 CCDC39 PCDHB9 CCDC112 PCDHA12 ADCY8 DCTN4 TTC1 SNAI2 MAP6D1 FAM135B UBXN7 CCDC184 GGH GAGE7 SPATA24 ZNF34 GMNC FER1L6 SNTG1 PLD1 BOP1 N4BP3 MAML1 GFPT2 BTNL9 ST3GAL1 TMEM212 CNOT6 TMEM117 PCDHA4 MTSS1 RARS1 WWP1 ZNF704 SLC25A2 NME5 FAM13B MYOZ3 ANGPT1 ANKRD46 SLC51A YWHAZ ZMAT2 PCDHA10 CYSTM1 DEPTOR SLC30A8 NRROS PCDHGA7 PCDHA8 FAM53C TCF7 GABRG2 GAGE4 MINAR2 TMED9 SNTB1 SLC36A2 PTK2 NPBWR1 G3BP1 C8orf76 OTUD6B PCYOX1L FZD6 SH3RF1 CSNK1A1 B3GNT5 PCDHGA1 PCDHGA9 OR10AD1 TRAM1 PAIP2 CLXN WDR36 TMEM44 GNB4 MEGF10 ZNF879 CTHRC1 EBF1 ERICH5 CEBPD FTMT PDCD10 ZNF623 KCNB2 CSF2 RND1 TLX3 EIF2B5 HNRNPAB ZHX2 KCNQ3 IMPA1 ACTL6A PQBP1 PPP1R2B POU4F3 CRH PPP2R2B SH3PXD2B CDX1 PPP1R3F ANP32D DRC2 DNAJC18 DTWD2 ADHFE1 PCDHGB4 PCMTD1 APOD FABP4 NBN PCDHA5 SPACA5 PAG1 CLVS1 STMN2 PLAG1 EIF4EBP3 GEM C5orf47 TPRG1 PAGE4 IL13 ATP13A4 RBM10 KIF4B EPB41L4A CAMK2N2 SPINK1 ZFP2 GM2A MROH1 ZFPM2 NEURL1B CA8 GDAP1 CYP7A1 VPS28 CCNJL PRKAG1 MFN1 SMIM32 GABRB2 MYC TFE3 UQCRB OSGIN2 LECT2 SERPINI1 PREX2 COL22A1 MAN2A1 PCDHGA12 APC RBM12B RB1CC1 GAGE12F SLURP2 MECOM DPYSL3 GRPEL2 RSPO2 RRM2B CATSPER3 GRM6 HNRNPA0 UTP23 TSSK1B FAM131A PRICKLE1 TATDN1 HIGD2A EIF4E1B GPIHBP1 NMUR2 TRIM36 SRP19 CHMP4C ARHGAP39 GOLIM4 SKP1 TAF2 PLP2 RTP4 JAKMIP2 ODF1 PRICKLE3 CPLX2 KIF20A PAK2 FXR1 ZFTRAF1 GAGE8 TERF1 KCND1 FSBP LYPD2 WNT10B TMEM207 SLCO5A1 SLC10A5 SMCO1 RAB2A SENP5 SCX SENP1 ADAMTS2 LRRC31 PRDM6 TNIK TYW2 PCDHB3 NDFIP1 ARF3 LRRTM2 DCANP1 ETF1 MSC RAB24 TG TPD52 ST6GAL1 GDF6 POU5F1B NECAB1 LRRC34 DENND3 MATR3 MAT2B CXCL14 SACK1H CRISPLD1 RPL7 BDH1 GRAMD2B ZBBX PFDN1 F12 ERGIC1 ARL14EPL CALHM5 RFC4 SPDL1 RPL30 DBN1 PPP1R16A KLHL38 GAGE12H FBXL6 FLT4 CANX PCDHA3 TRHR KLHL3 FBXO38 SOX30 PTPRN2 CPEB4 TNIP1 TGFBI MED30 VXN FGF1 DLG1 MYOT NREP SMAD5 TICAM2 GABRA1 DSE WDR53 PDGFRB FNDC3B MRNIP CAMK2A PIGX FGF12 SERPINI2 KHDRBS3 ZCRB1 ZHX1-C8orf76 TTPA SYBU SBSPON LARP1 CATSPERQ SLC2A2 MTERF3 PCDHA2 HHLA1 LMAN2 NTAQ1 KIFC2 LY6H GALNT10 ADRB2 MAL2 HBEGF RBM3 EPHB3 FBXO32 GPRIN1 ABCC5 SAP30L SSX5 PCDHGB1 FOXP3 SLC36A1 HSF1 SLC25A46 CHSY3 THEM6 GAGE12I ZDHHC19 EHHADH SLC27A6 PHAX ODF2L CLCA4 GABRA6 PLAAT1 EBP PCDHB11 STK32A RPS14 FTSJ1 PCDHB12 PCED1B VIRMA RACK1 PCDHB13 CSNK1G3 RAD21 CYFIP2 PLAC8L1 ZNF639 TNK2 NDUFAF6 SLC33A2 RNF44 FNDC9 SNX16 SYP CALHM4 IRF1 RNF14 KLF10 CCDC22 TENM2 FAM91A1 LY6D DCAF4L2 CDO1 PPARGC1B FABP5 ZNF572 SLC39A4 OXR1 CEP120 COMMD5 PXDNL NR3C1 ZBED8 DRC9 VCPIP1 NSD1 SLC25A32 CLCN2 ZNF641 NSG2 CCDC120 VPS13B ROS1 NCBP2AS2 SLC45A4 PGGT1B NRG2 PABPC1 RIMS2 BTNL8 GAGE1 YTHDC2 RNF139 DELE1 SNX31 HMMR PDE6A ATAD2 FREM3 ARHGAP26 VGLL2 C5orf52 SH3RF2 ATP6V1C1 CALHM6 GSDMC UBE2B ASAP1 MFAP3 SLC26A7 KCNS2 DOK3 UTS2B TRPA1 CSPP1 TAF7 CIBAR1 RNF145 IL5 CCNT1 PCDHA6 NCBP2 DPY19L4 ESRP1 SSX1 SIMC1 RAD50 HMGXB3 PCDHB5 LRATD2 HAS2 MUC4 WDR49 GAGE12D MED7 PCDHB16 SLC4A9 AHSG THOC3 ACAP2 GPR20 CAMK4 MRPL13 TMEM71 SDR16C5 HGH1 DNAAF11 FOXH1 ZFP41 TONSL GLI4 PWWP2A CCDC166 OPRK1 CA1 SHROOM4 XKR4 NCALD PRDM14 TMEM65 ZC2HC1A RPL39L PDLIM7 HEY1 CALB1 CDKL3 LRRC69 CDK16 SH3TC2 LACTB2 C8orf34 PCDHGA8 DUSP1 SLC35A4 CA3 DNAJC5B COLEC10 FAM153A SYNPO USP11 PRELID1 TOX SHROOM1 NCEH1 PCDHGC5 TXNDC15 RELL2 NELL2 H1-7 PCDHB10 TRIM52 TSNARE1 LYNX1-SLURP2 GAGE10 ENPP2 PCDHGB2 PANK3 SPATC1 RSPH4A PLEC PSD2 SPINK9 ZNF300 TIMD4 CDHR2 TNFSF10 HNF4G MROH6 ZNF157 CLCN5 SPRY4 VDAC1 SCGB3A2 STC2 COPS5 SRA1 TNFRSF11B DND1 OR2V2 NAALADL2 TBC1D31 GAGE2D UBE2W ADIPOQ PTDSS1 TMED7 C5orf58 PCDHGA5 KCNV1 GRHL2 MGAT4B SLC38A5 PCDHGC4 RTP2 GAGE2B AP2M1 PCDHB7 ARAF SLC48A1 RPS20 ZNF454 ZNF706 MASP1 HAVCR2 SLC7A13 PPHLN1 COL24A1 BHLHE22 ADAM19 ANKHD1 TRA2B PPIC BAALC FER ATP13A5 ZNF630 PCDHB14 NCOA2 GAGE6 FABP12 TMEM106C PRKDC ZFAND1 LRRC15 SPATA16 HSD17B4 SQSTM1 SSX4 ENY2 NKAIN3 SPARC FAM170A CCDC69 LY96 HNRNPH1 LIPH SGK3 ZNF707 ARL10 CRYGS CLCA2 RIPK2 DDX46 MAGEF1 ETV5 TM4SF19 RMDN1 KCTD16 TIMP1 LRCH3 SLC38A2 PTP4A3 LALBA EIF3H THPO WAS ADCK5 CYP11B2 GML USP13 SPAG1 LVRN CREBRF GAGE13 TMEM68 GLOD5 GAGE12G NDRG1 AMIGO2 ZCCHC10 RBM22 LYRM7 ANXA13 PCBD2 RAPGEF3 DDN OPA1 TIGD6 TBC1D25 PCDHB15 KPNA5 SPINK7 ZFHX4 ARSI AFAP1L1 CCNE2 BOD1 ABRA SLC23A1 DSCC1 CPA6 SLITRK3 JRK PCDHA9 PIP4P2 IK NSMCE2 MUC20 ALDH7A1 MTRES1 DVL3 RAD54B SLC34A1 PROB1 LSM11 EMC2 WNT1 SLC26A2 KIAA1191 ACSL6 IL7 SNCB LAPTM4B NOP16 MAGIX PI15 LRRC14 PYCR3 C8orf89 SPMIP10 IL17B CCNI2 PCDHGC3 RWDD1 NIPAL2 GAGE12J SNX24 GAGE2E C8orf88 STARD4 MELTF IRGM ARID2 SLURP1 ATP11B KNG1 NDUFA2 LY6E VDR DPYS OPLAH SFXN1 PHF8 PHYKPL SPINK13 TSPYL5 GXYLT1 HES1 DDX23 CDC23 ARFGEF1 GABRP MGAT1 HINT1 EIF4A2 STAU2 PSKH2 C5orf63 TMEM70 CLDN11 PITX1 GAGE12B ZNF250 GPX3 PMP2 NRBP2 INSYN2B SENP2 PCDHGA3 UBXN2B SCRIB IGF2BP2 CSF1R PCDHGA11 LY6K ATG12 ZBTB10 OR4F3 ZNF251 PRRC1 TMED7-TICAM2 SYN1 SPINK6 AFF4 COMMD10 SMIM23 MROH5 SCRT1 SCGB3A1 ZNF81 MZB1 CHD7 PRAF2 YIPF5 KCNN2 HAVCR1 SUV39H1 MAPK15 FBXO45 CDC25C REEP5 CDC42SE2 PFN3 FYTTD1 GPKOW YAF2 RPL35A DGKG CTXN3 PKD2L2 NPM1 ALKAL1 DBX2 ATOX1 TOP1MT APBB3 CHRD DGAT1 PCDH12 LMLN PPDPFL NKX2-5 C8orf44-SGK3 WNT8A TRAPPC3L PCDHB4 MTFR1 MB21D2 NDUFB9 P4HA2 UIMC1 CNGB3 THG1L GNPDA1 ASB8 MCM4 CCDC50 ZUP1 NDST1 MOS SDC2 BPNT2 VWA5B2 FRK MRPL15 EEF1D TBCCD1 MSX2 CACNB3 CCNG1 AZIN1 CLDN16 XXYLT1 KLHL6 SQLE SPINK5 SMIM3 ZNF346 CPQ HDAC6 OSR2 FGF18 DCSTAMP ZNF7 HSPA9 FGFR4 ACTRT3 COL23A1 IL4 TRIM41 BNIP1 CPN2 ZMAT3 LMNB1 FOXI1 HRG SLC22A5 PORCN PKIA CEP19 ZNF354A PDLIM4 LCP2 OR2Y1 PCSK1N CBY3 PJA2 PURA COL14A1 OR2V1 SLC25A48 CD74 PCDHGA2 RASGEF1C PHF20L1 XKR9 FAM162B GRIPAP1 PCYT1A EIF5A2 WDR55 CLDN1 PRR16 TCEA1 YEATS2 SPINK14 SEC24A CCN3 PRELID2 CLTB CAMLG GRINA ARAP3 TIFAB SPACA5B GAB1 RANBP17 GPR151 EXOSC4 SLC12A2 NAPRT LRRCC1 RNF19A CSMD3 HARS2 JADE2 GLRA1 HK3 LAMP3
Column: 41467_2023_44159_MOESM4_ESM.xlsx-Supplementary_Data_5-Supplementary_Data_5_Focally_amplified_genes_and_the_number_of_amplified_cases_in_RCC
Caption: conducted transcriptomic sequencing (RNA sequencing; RNA-seq) of 287 Japanese RCC cases, including 258 ccRCC, **1**  Supplementary Data 1–25

Genes (105): ANKRD36B CYP4V2 STS LGALS9C SPACA9 HLA-DRB5 NBPF6 LCE3C SPATA31A6 IFNE GSTM1 XG ALG1L2 AGAP4 TRMO IFNA17 IFNA7 IFNB1 GSTT1 ARL17A ARL17B KRTAP9-7 SLC22A24 PRAMEF5 DMRTA1 OR4C6 KLLN ATP1B2 TARP USP17L3 LCE3B NUTM2B IFNA14 FAM149A FCGR3B HNRNPCL2 IFNA2 ZNF717 PCDH11X UGT2B28 ZNF705B RGS18 APOBEC3B SETD2 IFNA21 FAM133A APOBEC3A IFNA13 IFNA16 ZRANB2 PTEN IFNA5 CNTNAP3B ANKRD36 PRAMEF25 TBC1D9 IFNA6 IFNA10 BNC2 HACD4 KLKB1 BTBD9 WASHC2C UGT2B17 CDKN2B IFNA1 OR4C11 SIGLEC14 TSC1 CFHR3 TGFBR2 TP53 CFHR1 APOBEC3A_B IFNA8 RNLS OR4S2 USP17L8 ATAD1 RNF150 KLHL9 GLUD2 KRTAP9-6 GYG2 AK8 GFI1B IFNA4 F11 RYR2 LRRC37A2 HFE OR5P2 ACOT1 MTAP ZDHHC11B GADL1 OR4P4 CDKN2A PRAMEF26 DLG2 FCGR2C NAP1L3 IFNW1 TLR3 ZNF844
Column: 41467_2023_44159_MOESM4_ESM.xlsx-Supplementary_Data_6-Supplementary_Data_6_Homozygously_deleted_genes_and_the_number_of_deleted_cases_in_RCC
Caption: conducted transcriptomic sequencing (RNA sequencing; RNA-seq) of 287 Japanese RCC cases, including 258 ccRCC, **1**  Supplementary Data 1–25

Genes (1466): SKIL OR4C11 TERF1 NMNAT2 KANSL2 SCAF11 FBN1 CECR2 TOP1MT YTHDF3 TSR1 LRP2 TM4SF19 CEP89 ASAH2 ARNT TMEM212 LRRC15 CD58 ACSL5 FAM110B RND1 PIP4P2 FBXO32 TMEM68 KMT2D LRRCC1 SCPEP1 GAPVD1 BRME1 KRT24 ZHX1-C8orf76 KCTD17 XIRP1 NIPAL2 SRPRA VHL PDP1 ZFP41 MYBBP1A CEBPD DERL1 GAS2L2 AMIGO2 FBLN2 PCMTD1 RPL32 PHF20L1 SI POU3F2 PPIE KRTAP10-7 EXOSC4 FAM234B FBXO43 RAD54B CYP11B2 RPS20 DBN1 EEF1AKMT4-ECE2 PDE2A SYNE2 SP100 ACSF2 TCF20 DCSTAMP MYOC SLC22A24 ATP13A3 ZKSCAN4 PRSS12 MTOR GLIPR2 SPAG9 FYTTD1 RPL30 KEAP1 GRM1 SEPTIN8 APOBEC3A_B MTMR6 SLC12A4 TCHH RNF19A TRIQK STEAP4 PAPOLG STT3B DIRAS1 AP2M1 MICOS13 GGCT EZH1 SPIDR IQSEC2 SQLE SPATS2 ZNF467 GPT DACT3 ZBTB9 PUM1 DAAM2 SETDB2 B4GALNT3 PEX2 IMPA1 CEBPE FBXO45 NRIP2 UBXN7 EME1 ANKRD20A1 SRGAP3 TMEM74 FRMD4B HTR3D HEG1 APP RPP30 MMP16 ZNF689 SYF2 RPAP3 DNAJC13 SLC7A14 MELTF MCF2L LOC101059915 SLC25A45 RMDN1 FABP9 CA8 UBE2W TRPA1 TFRC SERPINI2 ARPP21 ACTL6A SYT12 RUBCN BIN1 GPR20 LRRC8C KCNU1 EEF1D ERICH5 TIMELESS NSMCE2 KANSL1L ZNF717 TRPC4AP FUT6 PHF1 MYH4 SRGAP1 BCOR KCNV1 SHROOM3 LY6H ESRP1 ZNF700 ADCY8 LARP1 ADHFE1 ZNF831 JRK FKBP11 TAS2R7 KRAS EVC2 TXNDC2 MECOM MET SENP5 MROH5 SDCBP PFKFB3 CLXN PTPRO PUF60 CHAF1A SIK3 LOXL4 TRPS1 C8orf33 CRYGS EIF2B5 CYP26C1 MYO3A ZNF696 KLK5 YWHAZ DPYS AQP7 KIFAP3 SLC7A13 DRC7 BTRC HGH1 MYLIP DNAJC5B ADAP1 CSMD3 ZC3H3 PKNOX2 PMP2 SHCBP1L FAM91A1 SENP1 NCBP2 TMPRSS3 P3H2 IL1RAP CLCN2 RSPO2 PIEZO2 SULT1C4 DGKG AARD FER1L6 ITPR2 FZD6 ZNF556 SNX31 PLD2 ARL13A CEP295 CMYA5 MITF RARRES2 ENPP2 CPSF1 ALKAL1 EPHB3 BOP1 OGFR OSR2 RREB1 OMG AP2A1 ADGRV1 USH1C CEACAM6 POLK ABCF3 CDH22 NAALADL2 BCLAF1 DECR1 ZC3HC1 EIF5A2 TBC1D31 DRC2 SOX17 TMEM41A BAHD1 C20orf204 LRRC34 HES1 LYPLA1 ASB8 COX6C ZHX3 NUCKS1 NPIPB11 TAOK2 SLC2A2 ACSL1 RPL22L1 OR4C6 NOTCH3 DCAF4L2 ZYG11B SPATC1 MYO6 PCYT1A PDZD2 SAE1 ANKRD36C PKHD1L1 CCNT2 CCNT1 GCN1 ADGRL3 U2SURP ITGA3 UNC13D CHMP4C DSPP ATP13A4 TAF2 FGFR1 ENTPD8 RPL39L RRS1 NF2 TRIO NBN ANKS6 PDLIM3 ZNF614 SYCP1 MED30 POP1 F2RL3 BPNT2 PBXIP1 AMPH TRIM55 GYG2 TMEM71 PKD1L3 TP53RK THPO USP17L20 ADGRB1 DNER C3orf70 ZNF230 DPY19L4 PLAAT1 HDAC7 ZNF14 PZP UMOD ADGRG4 ZBTB10 PPHLN1 ANO6 ZBTB7A OR10AD1 ADIPOQ HEY1 BAG4 SOX2 SP110 CPNE3 FCGR1A UBE2V2 EIF3E BCL9 RUNDC3A PCDH8 EIF3H BDH1 WDR62 PRRC2A SKAP2 ENY2 URGCP SLC51A EYA1 TRHR DEPTOR OBSCN GPRC5D PEAK1 B3GNT5 NDUFB9 GGH RAB2A TIGD5 SYVN1 VPS18 CEP250 OPRK1 CHIA MUC4 CHAD ATXN7L1 CPA6 GRAMD1A GFRA4 LYNX1 PTPRJ TRIM7 ZNF90 MYO1E OR8K5 LGI4 NF1 PLD3 GRHL2 STK3 TET1 RTP4 AHNAK2 DAD1 MAGI2 MYBL1 ACAP1 YIPF3 NKAIN3 VPS8 TRIB1 TIGD7 PHC3 SCAF1 ZNF208 OSBP FETUB ATP13A5 PI15 HTR3C ADCK5 MTBP DDN PDIA2 PEBP4 TAF6L KRT2 SST MUC16 MARCKSL1 NDUFAF6 TAS2R19 SRF ZNF560 SIRT6 MSC SLC38A2 DMD FBXO28 PFKM SMAD4 CA13 FAM47C SEC62 EIF5A EMILIN1 CUX2 MB21D2 TLR2 TCF24 TMEM64 TPR SETD1B GOLIM4 KRTAP9-1 ZNF16 PRKCZ KHDRBS3 ESPL1 NDRG1 DCN ALDH1L1 ABRA SLC22A1 HMGXB3 ZC2HC1A F12 LOC400499 SHARPIN COL14A1 ECPAS PRKCI ADCY6 GSDMD SLA MIDEAS OR1G1 HNRNPD AUTS2 LRP1 CCM2 HS6ST1 ZNF423 LRIT1 RECQL4 IL17RB ARHGEF11 TMPRSS15 ALG12 CCDC142 SRMS THEM6 NINL MYC EMID1 PPP1R16A GSTT1 C19orf53 C8orf34 ZNF34 FAT3 OR13C8 BMAL2 SC5D CHRD TADA2A PDE11A HRH2 GSDMC APOD USP25 UBR2 USP17L17 BRD7 DENND3 FOXH1 CAPN14 KALRN AGTR1 PLEC STOML1 SLC33A2 FGF12 ATP12A VPS13B PPDPFL CDHR2 USP17L11 KCNQ3 POU5F1B GCC2 IL7 ZKSCAN1 FAR2 RMP64 GRB7 ACOX2 ZRANB2 RIOK1 DOK5 HSF1 CDON LAPTM4B CIBAR1 MRPL15 KCNB2 UPK2 CAMK2N2 ERCC8 PPP1R26 CTSZ PTBP1 RAD21 SNTG1 DOP1A ANTXRL PCDHA7 CARMIL2 PRKAG1 OR1J4 TNFRSF11B OR5AU1 ADAMTS9 G6PC2 ADGRB3 VHLL ARF3 PDCD10 CCDC184 RNASEH1 ZNF611 HELZ2 PPFIA2 SMIM10L2B PSG1 CYFIP2 NPC1L1 TTC6 GDAP1 TTLL3 PTK6 LRRC40 ELK4 ZNF613 PLS3 R3HCC1L FOXI1 EPPK1 ZNF251 NCALD GRINA DROSHA ACTN2 ERICH2 HIF1A SACK1H HOOK2 MTDH ELOC SHANK3 H1-7 ZHX2 ADAM17 ZNF706 SDR16C5 APOBEC3A LRP12 SPATA31F1 EIF4G1 C2CD2L ATP6V1C1 ELAC2 APBB2 PNLIPRP2 ANKRD46 SEC24B SACK1G OR4S2 COL5A1 PLPPR3 JAK2 NFATC3 GNB4 GP5 CFAP418 PRG4 RAPGEF3 PYCR3 IGFBPL1 FABP4 RHNO1 CYP4F8 ZNF639 UBQLN3 TSPYL6 NUTM2E TRA2B TOR1AIP1 PPP1R42 ALG3 PAK2 LPP CPA5 ANGPT1 ATAD2 C8orf44-SGK3 WNK1 FAM133A H3Y1 CRISPLD1 MRPL47 CASKIN2 ELFN1 SACK1A PPP1R3C VDR TPRG1 UBAP2L DOCK2 MROH6 RNF139 FAM135B OR4P4 CACUL1 ALG1L2 PATE4 RNF168 ALKBH1 RTP1 PLK1 CAD BSND MEN1 NUAK2 ZNF704 RPL35A STRIP1 KLHL38 PPP1R15B RGS20 CLDN16 IGF2BP2 DDX23 ADGRA2 NFIC PTP4A3 DNAJB11 SYBU ASAP1 GEM KLF10 TRAF6 AASDH RUMY2 PUS7L UGGT2 PKIA SPATA31H1 FXR1 HMGB3 GDF6 MTREX ATOSA SLC38A4 LIPH MAP3K13 AADAC WIZ DEPDC5 RBM12B KIR3DL2 TMEM179B CYRIB ZFAND1 NTM PITRM1 YEATS2 PDE7A PLEKHF2 C8orf89 LMLN TEX13B COLEC10 RUNX1T1 RFX6 SIGLEC14 HNRNPA2B1 SHPRH PCLO MAGEE1 LY6K NBEAL1 TRRAP DYNC1H1 MAFA RBL2 DNAH9 MGA NCOA2 ZNF250 FBN3 RERGL TNPO1 ARC FSBP ZNF469 PHGR1 ZNF263 PTDSS1 HRG PHACTR2 TOX GOLGA6L22 MRPS28 FAM240C ABCC2 AZIN1 TPD52 OBSL1 PSKH2 EFR3A FBXO31 RAB9A MGAM2 KIFC2 BCHE PCDHB14 ZNF765 RGS9 IFNG GMNC LRRC14 ZHX1 SIGLEC8 MALRD1 MAGEF1 SIN3B MAF1 QSOX2 ADAMTSL1 SETDB1 ANGPT2 DIS3L2 ODF1 AMDHD1 ZMYM5 OFD1 SGIP1 MTFR1 DMAP1 MDM2 POLR2H ZNF547 CYP7B1 CCDC50 SPART ZNF534 PTPRC TBC1D9 CUL1 TCOF1 XXYLT1 GXYLT1 DICER1 ADAM19 MS4A5 LSG1 NAV3 PIGX FRMPD3 TACC2 RYR2 BCL6 XKR9 SPNS1 RPL8 DHX37 FOXO1 LIMS2 SCRT1 CACNA1B ZNF618 LRRC24 PIK3C2B UTP23 TMEM175 SGK3 BDP1 HMCN2 LRRC43 NUB1 KCNMB2 ANKRD35 ARHGAP39 DET1 MROH1 COL5A3 PYDC2 SPDYE21 CNTRL DSCC1 SEC23B IGSF22 MUC5B N4BP2L2 PSMD8 CEBPZ SCFD2 ACTRT3 B4GALNT4 SMCO1 PEX5L SETD2 OR5D14 SCX FRAS1 SPACA1 PPP4R4 MRPL13 MUC12 PCDHA12 ST6GAL1 NRROS LALBA SLK SETDB2-PHF11 TMEM70 MED14 BTN1A1 TMEM117 MYH3 ZFTRAF1 FBRSL1 KIF21A SIN3A EML6 MYO15B SLC15A5 CRTC2 ARAP2 SLURP2 GPR135 TRPV6 ZNF572 TKTL2 ECEL1 ZFHX4 FAT4 SLC25A32 UBR5 CHD7 BGN GPM6A TYW2 GPR155 OR8S1 TATDN1 TOR2A ARHGEF40 FAM186A NPBWR1 JPH1 GPR142 ATP6V0D2 ZNF714 TPSAB1 NCSTN ZBBX NID1 MYSM1 KLHL6 RYR3 DISP3 COMMD5 VWA5B2 FAM193A FKBPL PLAG1 PTGES3L-AARSD1 OSTN COL18A1 CREBBP BTBD7 ARHGEF7 E4F1 SYDE1 STAU2 CTHRC1 MUC17 TSNARE1 ATP6V1H SAMD12 TMEM106C EEF1AKMT4 HERC3 ADAMTS16 NOS1 CLDN1 TRIM2 SYNM SLC48A1 PIGN CHRAC1 STMN2 KRTAP4-3 SLC10A5 MGAM ADAMTS20 TSPYL5 WASHC5 SLC4A11 ZFPM2 ASMTL ATOSB PAQR6 POR FREM3 ADAM9 ARMH3 RIDA ZSCAN12 KDM6A SERPINI1 CEP164 USP4 MAP3K10 NAPRT PIK3CA CACNB3 KMT2C SPAG17 CHCHD7 UTS2B ENDOU TSKU UBXN4 ANXA13 NBPF8 EGFLAM AARS1 TBCCD1 NECAB1 RRM2B EDC4 TRAPPC9 WDR97 NAV1 SLC17A6 AKAP9 LRCH4 HHLA1 NOX5 PVRIG FAM43A PRICKLE1 RHPN1 SLC39A4 MCF2L2 ENTREP1 RTP2 TMEM255A SYNE1 MAFF MAP7D2 UPP2 TCEA1 SAMD7 CALB1 CYC1 ATP11B CEBPA DDRGK1 ALDH16A1 COL22A1 ZCRB1 KCNMB3 RPL7 TMEM44 PRLR LRCH3 GNPTAB SLC67A1 VPS13C TONSL ZBTB34 SACS ZNF497 CRMP1 ZNF721 ZNF7 WNT1 APOBEC3B DCAF13 TP53INP1 DLG1 GPR160 ZSWIM9 TRIM46 IFT74 VCPIP1 PREX2 IL10RA C8orf88 ICAM3 SFXN4 SPAG1 NUDT19 AGO2 NCBP2AS2 SNX16 SCN2A CDH24 ZNF536 CATSPERQ PIGZ RBM48 APBA1 NELL2 CNBD1 OXR1 MRPS30 ETV5 ATG4A CA1 FABP5 MYNN WDR49 EBAG9 SBSPON CA2 FSIP2 PRDM14 CATSPER1 TMEM181 OPA1 FBXL6 TMEM67 PTPN14 CPQ VIRMA DCAF10 SLC30A8 CDK7 GUCA1C PRPF40A CLVS1 OR6K2 DGKZ XKR4 FZD5 SDC2 SLC45A4 LRATD1 ASXL2 POLR2K ECT2 NRBP2 ZBTB16 MROH2A CASP5 ATP1A3 YAF2 INPPL1 EHHADH EPRS1 RAB44 DNAJC22 PRPF18 RTP5 PPP1R2 MXRA5 TBC1D3F GRM4 CNKSR1 HOOK1 IGSF9B FABP12 PXDNL DNAAF11 SYT7 EXT1 HAS2 ZRANB1 KLHL24 PAG1 GOT1L1 ARID2 RFC4 PYGM CYP7A1 MYH7 WWP1 CLCN3 RNF213 CA3 SCAF8 PPM1A CACNA1I HNF1B ZNF723 MAPK15 ZNF619 USP51 CSPP1 RPP14 SEC31A MARS1 MYO7B CD163L1 DNAJC19 P4HA1 ZNF641 BUB1B SLC52A2 CCL17 LYST TECRL GLYATL1B RDH10 ADARB2 LRRC69 EMC2 RIMS2 LY6D ZBTB48 WDR53 RPL6 GPS2 STOX2 CPN2 NTAQ1 CORO1B NEK8 GPAA1 ABCB10 SLITRK3 CNNM1 RDM1 GRIN3A ASPH PSME4 GPIHBP1 CACNA1G KLHDC7B SENP2 RAP2A CCDC88C COL2A1 CEMIP MFN1 CYB5R1 FOXO4 CHD2 NACA ZNFX1 DYNLT2B TIAM1 KCNK3 PLD1 CCDC146 KCNK9 SPTAN1 SRCAP MTSS1 DVL3 ZNF623 DPY19L2 USP13 OTUD6B UQCRB PNN CITED1 MTERF3 UBXN2B DBX2 LRATD2 SLFN14 EQTN CNGB3 ARFGEF1 TMEM65 GSX2 ACAP2 ERICH6 TMEM207 IGSF5 RIPK2 POLR2G ZDHHC19 AHSG RBM19 SULF1 KNG1 SLC37A4 MAGEB16 LYPD2 PDLIM2 PABPC1 HABP2 LCT MCM4 FLRT2 ADM5 MCMDC2 OR5T2 PLXNB1 PLOD1 TP63 HS2ST1 CYP11B1 PRX ILRUN E2F5 OR7G3 NCAM2 OR4N5 XKR6 FNDC3B TMEM248 MRPS9 JAKMIP2 MAL2 DEFB114 VXN ST3GAL1 PSCA LRRIQ4 KCNS2 PARL UTP25 SNAI2 UTRN ORC5 BHLHE22 BAALC PCSK7 CEP19 ZSWIM8 WWTR1 ZNF750 EGF NDUFAF1 TEK IQANK1 TTPA TNIK ACBD3 PRKDC COPS5 SON PLXNB2 PARP10 ASTN2 RIMS1 CELA1 SPMIP11 ZNF268 SCRIB MSTO1 KIAA1549 HNF4G BOD1L1 ZSWIM3 TRMU AGAP1 MUC20 CCNE2 ZFAT ALG10B TM9SF2 MUC19 HRNR TENT5B PSMD2 NCEH1 C8orf82 PTK2 ZMAT3 ACHE CCN4 RAB19 ABCC4 ANKRD12 OR2A5 OSGIN2 SNTB1 PCNT LYNX1-SLURP2 SMARCA2 BORCS6 GOLGA6D CLDN11 ZNF778 TBL1XR1 MARCOL ABCC5 ZNF366 PLSCR5 LAMP3 DNAH10 ZNF727 EIF4G3 FH RB1CC1 FAM131A CHRM2 RBMX MCCC1 NISCH TYRO3 ANP32D CDT1 PENK DAAM1 CDH17 ACTG1 DUS4L-BCAP29 SLC35E2B MATN2 XG PCED1B MASP1 ATP1A4 CNTLN MPI TRAM1 ZNF521 INTS8 PNRC1 NUTM2B MACF1 ST18 KATNA1 PCDHGA2 PTH2R GLDC LAMA2 TGS1 GML ADAM7 RBIS ZNF517 OXA1L FAM131C ZNF543 SLC6A7 CYLC2 SPEM1 WNT10B CCDC166 CEP85L NEB PCDH9 EMILIN2 SEPHS1 AFTPH RALYL CHFR TTN MYORG EIF4A2 RGS22 GYS1 TPRN NLGN1 IQGAP1 LATS2 FHDC1 LRRC31 ZNF514 CCN3 ZNF707 NDUFB5 CCDC39 SLC26A7 PRICKLE4 CDKN2A REPS1 CRH ITGB4 LACTB2 DCUN1D1 IFIT5 TG KCNK15 LZTS3 AMPD1 FGF11 NOXRED1 PXN TNFSF10 SLCO5A1 PRDX5 OPLAH PLXNB3 RAPGEF6 GFUS HTR3E RP1 TTC14 BAAT GHSR NUDCD1 NSUN5 LY96 FRAT1 VPS28 NLRP3 PITPNM2 TDRD3 ANAPC5 SLURP1 RBM44 ECE2 LY6E PHLDB3 MOS TECPR1 MAP6D1 C8orf76 SLC38A1 NSMAF FOXD4 PCDHGA8 SLC35D4 GLI4 STK32B LYN MUC3A ABCA13 OC90 TNRC6B METTL1 DRC9 LYLDT1 PYGL ARMC1 PCDHB12 DGAT1 TNK2 SPATA16
Column: 41467_2023_44159_MOESM4_ESM.xlsx-Supplementary_Data_8-Supplementary_Data_8_Nonsynonymous_mutations_in_PRCC
Caption: conducted transcriptomic sequencing (RNA sequencing; RNA-seq) of 287 Japanese RCC cases, including 258 ccRCC, **1**  Supplementary Data 1–25

Genes (356): POLR2B PKNOX2 SUN5 ABCB4 TBC1D2 OR11H2 MLST8 FGA INPP5B COL25A1 FCGR3B ARPC2 RCOR2 FAM149A ATP5MC2 INPP5F LYVE1 PTPRT UNC13B CSN1S1 IL1RAPL1 RYR2 ZNF274 HJURP KMT2D ZNF846 ASNS ZNF17 NFATC2 SMYD2 ZNF629 CFHR3 WNK2 ACE2 ATP7B FASTK MSS51 PDE8B ZNF85 REG4 TTC3 MCUR1 DGKB FRAS1 TAS1R2 CFAP54 RPS6KA2 SLC39A14 KIF16B ARL17B MS4A4A PRPF18 DCD CD63 LGALS1 ZNF416 SRPX PLXNA1 IWS1 FSHR SH3YL1 PRIM2 ZNF841 UBTFL1 ATP13A1 DNHD1 LGALS9C PLEKHJ1 RNF10 ADAMTS6 ATP1B2 GLI4 SLC5A8 PLEKHH1 NRTN FOXL1 UNC5A ARHGAP35 BEST1 CCNF PTK2 FRYL MUC17 RAPGEF1 TIAM2 AKNA WRN NUP160 CASS4 H1-4 CDC25B PPP1R37 PRAMEF25 DYNC2H1 CDK5RAP2 KBTBD11 LIMD1 KLHDC10 CHST8 NBPF9 SERPING1 CYP2R1 ZNF70 RGS18 CYP11B1 JRK ACYP2 GTPBP2 LRRTM3 BTBD9 NALF2 GGCT EHD1 SARDH TMEM132C SLC13A3 CELF3 SRRM3 MID1IP1 VASH2 GIGYF1 KMT2C GRIK1 RNF7 STAG3 SREBF1 KCNV1 FIGNL2 HFE FDPS ADGRB1 MOB1B VWDE COL7A1 KIF13B NUP205 GK2 SEMA6D HECTD4 PI3 PBX2 ANKRD36B TUBA3C TRMO KMT2B ZNF45 CBLC OMD ADAMDEC1 HLA-DRB5 RHBDF1 REV3L FHIP2A KRTAP9-6 SYK SEL1L2 FHAD1 ZNF280A ZNF417 MECP2 RIMBP3 DAPK1 ARL17A ZNF761 FADD CFHR1 DSG3 RIMS2 CLUH LRRC37A2 MZF1 NBPF19 SPDYE21 GRM3 STIL ZDHHC11B ITGAD PPHLN1 DUS3L KRTAP9-7 RBPJ ZNF224 BICC1 ADAMTS2 DMWD SH3PXD2B AP3B2 MYBPC2 PLXNB1 SLC38A4 C2CD3 ACTN1 APOBEC1 C5AR1 ANKRD36 CEP290 UNC5C ZNF92 NUP35 SCN7A CCDC144A PTPRN2 OR51I1 MUC6 DNAH12 DDX3X HYDIN IAH1 SPATA31A6 ZNF676 ZC3H12C VIPAS39 ATP23 PM20D1 ZFYVE26 DOP1A LSMEM2 MADCAM1 KIAA1549L PPP3CB ZNF850 LMTK3 LRG1 CNTNAP3B KIDINS220 SUPT16H EML6 CFAP45 ADCK5 LCE3C OR51I2 RALGDS VNN2 TFDP3 FAM120C KLKB1 MTREX MIA2 DENND4C NBPF20 AGBL2 PLIN4 ACTMAP ZNF835 MATR3 AHNAK EMSY POTEM KIF3B ARID4A HEXA GAD2 LRP5 CLN8 PHB2 PCNX1 NBPF6 ZNF799 MAP1S MAGI1 OR5A2 TP53 HMCN2 SCAF11 DEDD2 PPP2R5D MARCHF10 TDRD1 PCDHA4 FCGR2C TRPC1 HEATR6 CHD1 FAM9B HRNR DZANK1 PLXNA2 RNF43 TLR3 APC2 PODXL2 MAP4K3 EEF1AKMT3 LRRC24 LCE3B FAM120A NEDD4L NEU3 TNS3 ZNF577 TULP4 F11 YY2 CACNA1H ZNF432 CCNB3 RIOX1 PLSCR5 SLC9B2 BICRA FLG PLG LAMB2 A3GALT2 YTHDC1 GSTM1 LILRB5 NUP58 CDH4 KLF2 SMARCA4 P3H2 TMCC3 NOSIP MECOM OR5P2 TPM4 EPHA4 CHD2 TINF2 ZNF780A STRN4 ZNF335 LRIG3 IK ZSCAN22 OSTF1 ZNF865 HNRNPCL2 FSTL4 KRTAP10-5 PLEKHA6 PRAMEF5 ZC3H18 SYT2 KIAA1549 YLPM1 MUC19 GNAT1 CYP4V2 DGKZ BEAN1 OR5M11 SCAP DYRK1A PARP4 ROBO3 SNX8 NOS1 PRAMEF26 HEATR1 SCMH1 NUTM2B UBA5 RNF39 VPS37B
Column: 41467_2023_44159_MOESM4_ESM.xlsx-Supplementary_Data_9-Supplementary_Data_9_Nonsynonymous_mutations_in_ChRCC
Caption: conducted transcriptomic sequencing (RNA sequencing; RNA-seq) of 287 Japanese RCC cases, including 258 ccRCC, **1**  Supplementary Data 1–25

Genes (114): WNK1 OR6B3 TTC28 CTNND1 OR2S2 ACOT1 PTPRB DBP ZNF432 ESF1 CELSR2 GATAD2B SLC30A9 PRIMA1 SRRM2 TMEM175 TGM2 AGAP4 TPPP PIP DACH2 PARP8 SPAST GOLGA8M KRTAP4-8 ATAD1 AHNAK2 FHAD1 SLC27A2 IGFBP4 HLTF SETBP1 WDR91 MYO18A LYSMD1 PRPF31 MUC19 MYADM MTMR12 ZNF493 ANKRD36C L1CAM TNFSF11 EXOC6 KDM4D AKR7A3 CHD9 CRYZ SLC5A11 SPDYE3 FSHR DZIP1L SNRNP200 OSGIN1 ACTR3 CACNA1B COL11A1 ACOT12 NBPF1 CLIP1 AGAP2 IDH1 KDM6A SSH2 GDA ZC3H3 NTMT1 BMS1 DMD WASHC2C MTG2 FBN2 KMT2B SLC35G6 NIT2 KRT17 SEMA3F UGT2A3 TDRD7 MUCL3 DYNLT4 TXLNA SLC2A9 DAPK3 RGS22 LCE2D ADAM22 ZNF69 POLD3 CRMP1 SPATA31H1 TMCC1 IRF2BP2 ZNF395 XPNPEP2 SRPX2 PIGL ZNF417 SLC25A12 SIX2 RBFOX3 ZNF408 NFKBID UTP20 NLRC5 AVPR1B HSPA4 ZMIZ2 IDO1 SPHK2 PTPRZ1 MEI1 NBPF20 AP5B1
Column: 41467_2023_44159_MOESM4_ESM.xlsx-Supplementary_Data_10-Supplementary_Data_10_Nonsynonymous_mutations_in_TFE3-RCC
Caption: conducted transcriptomic sequencing (RNA sequencing; RNA-seq) of 287 Japanese RCC cases, including 258 ccRCC, **1**  Supplementary Data 1–25

Paper: PMC10725467 (part 1 of 4)
